Paper: PMC8863667
Source: Rummagene, which extracts columns of genes from supplementary tables. Genes are given as human symbols even where the study used another organism, and not in the table's order.

Column: Table_1.docx-0-GSE13522_CTRL_VS_T_CRUZI_Y_STRAIN_INF_SKIN_129_MOUSE_UP
Caption: . The complete gene list of the two gene sets is also shown ( **Supplementary Table S1**)  Click here for additional data file
Genes (40): EZHIP CASTOR2 ADORA2B ERN2 CBLIF ENTPD1 FBXL22 CLEC10A BIRC7 CNTN1 AIDA CAPN1 COL9A1 ABRA FASN FOXJ2 F2RL2 FAM43A AMZ1 FBXO10 FAM170B EPHA10 DPPA4 ABCA4 ESAM CPLX2 ASPG ARRDC4 CD40 COL15A1 BMP8B FOXI3 ABCA2 CRP CTU1 CRISPLD1 ALDH5A1 FAM222B CLEC4G FAM24A

Column: Table_1.docx-0-GSE13522_CTRL_VS_T_CRUZI_Y_STRAIN_INF_SKIN_129_MOUSE_UP_1
Caption: . The complete gene list of the two gene sets is also shown ( **Supplementary Table S1**)  Click here for additional data file
Genes (36): HHEX IZUMO1 KIF26B KIF5C NIPSNAP3A MDGA1 ITPKA KCNMB4 NAF1 MYL9 GPR82 NECTIN4 GRIN2C GNPTG LY6G6C GPR143 NBL1 IGFN1 KATNAL2 KRT39 GNA15 IL23R NPW LRRC63 MED11 MSRB2 MEP1B INPP5J NDUFS5 KIF13A NEB MTARC1 KCNK7 HNMT MORN3 HPS6

Column: Table_1.docx-0-GSE13522_CTRL_VS_T_CRUZI_Y_STRAIN_INF_SKIN_129_MOUSE_UP_2
Caption: . The complete gene list of the two gene sets is also shown ( **Supplementary Table S1**)  Click here for additional data file
Genes (39): PCLO SCARA3 PLA2G4F POU2F3 POMGNT2 RDH8 OC90 RPRD1B RARRES1 REPS1 RBP7 SEMA6A PKHD1 SRY PRR15L NRP1 S100A16 PANX3 PLCD3 RASGRF1 RBM20 PGLYRP4 PARD6G SDC4 PNPLA1 SPECC1 PLA2G1B S100A11 PSMB11 RSPH14 NRN1L SND1 PHEX NR6A1 RAPSN RRS1 SRC SOHLH1 PLIN5

Column: Table_1.docx-0-GSE13522_CTRL_VS_T_CRUZI_Y_STRAIN_INF_SKIN_129_MOUSE_UP_3
Caption: . The complete gene list of the two gene sets is also shown ( **Supplementary Table S1**)  Click here for additional data file
Genes (15): WFDC5 ZDHHC1 TAAR9 ZSCAN29 ZP3 UBE2L3 ZFP28 SYT5 XCR1 ZAN TM4SF20 TMEM45B ZER1 UBQLN1 TNNI2

Column: Table_1.docx-0-GSE23308_WT_VS_MINERALCORTICOID_REC_KO_MACROPHAGE_CORTICOSTERONE_TREATED_DN
Caption: . The complete gene list of the two gene sets is also shown ( **Supplementary Table S1**)  Click here for additional data file
Genes (40): ACTR1A C5orf24 CABP2 APBA3 CRHR2 CPA2 ARAP1 CDC42SE1 ARMH4 CDS2 CCL2 AP2S1 CLCN5 CHRNA1 ATG3 CD38 COMMD7 CRK CCL4 CA8 VMA22 CLEC4A CSF3R CNOT7 CAMKK2 CIAO2B ALX3 DSCAM BYSL DUSP2 ARF6 ALG9 ARPC5 ARVCF CAPZA1 KICS2 CASP4 BLOC1S3 CHORDC1 DDIT4

Column: Table_1.docx-0-GSE23308_WT_VS_MINERALCORTICOID_REC_KO_MACROPHAGE_CORTICOSTERONE_TREATED_DN_1
Caption: . The complete gene list of the two gene sets is also shown ( **Supplementary Table S1**)  Click here for additional data file
Genes (40): IGFBP6 GLIPR2 GTF2A1 FPR1 IGFBP5 IDH3A GDPD1 IL1B FMR1 HOXB2 DYNLL1 EPRS1 IARS1 FAM32A FOXK2 ITGB1 GORASP2 JAG1 HP IST1 ERO1A GMFG KCTD5 IKBKE HEATR6 GTF2F1 KHDC4 IFNAR1 ETV6 GARS1 IKZF4 HSPA5 FOXN2 GUCA2B ETF1 KISS1R ELAVL1 EFNA5 EMID1 IDNK

Column: Table_1.docx-0-GSE23308_WT_VS_MINERALCORTICOID_REC_KO_MACROPHAGE_CORTICOSTERONE_TREATED_DN_2
Caption: . The complete gene list of the two gene sets is also shown ( **Supplementary Table S1**)  Click here for additional data file
Genes (40): LSM4 MYO1H NEK6 MRPL45 NEUROG1 NCOA5 MRPL52 ODF4 NDEL1 NOP56 LCK NUPR1 PAX3 PDK1 NAB2 NECAP2 PDZD11 MED29 KRCC1 MTMR14 MTMR6 MAPRE1 LYN OPRL1 NCK1 PEAR1 TRAPPC14 LDLR MC3R NOL12 MARCKSL1 NUBP2 NXT1 MMP13 P2RY2 MT2A MSN MED14 NECTIN3 MEFV

Column: Table_1.docx-0-GSE23308_WT_VS_MINERALCORTICOID_REC_KO_MACROPHAGE_CORTICOSTERONE_TREATED_DN_3
Caption: . The complete gene list of the two gene sets is also shown ( **Supplementary Table S1**)  Click here for additional data file
Genes (39): PGLYRP2 RND3 RNF149 PSMD7 PIN1 RAMP2 SH3BP1 PRPF38B RWDD4 RAB20 PSPC1 PGP PGK1 SAV1 RBPMS2 SAMD4B SEPTIN7 RRAD PYCARD PGK2 RBM22 RNF14 SLC16A1 SIGLEC7 SECISBP2L SEC11A PRKG2 RIPK3 SEPTIN11 RAP1GDS1 PHGDH PHLDA1 SF1 SEC24B SEMA3F RLF RAN POFUT2 PROSER1

Column: Table_1.docx-0-GSE23308_WT_VS_MINERALCORTICOID_REC_KO_MACROPHAGE_CORTICOSTERONE_TREATED_DN_4
Caption: . The complete gene list of the two gene sets is also shown ( **Supplementary Table S1**)  Click here for additional data file
Genes (40): TMEM119 TNIP2 TSR1 ZNF639 SUPT6H SLC6A3 ZBTB7B TLR6 STX12 TANK TRA2B TPM3 YARS1 TNFRSF9 TRPS1 SPIDR TNNT2 VSTM2A TMEM116 SP2 TOX4 TAC1 TTC1 SPRED1 ZNF292 STRN4 VAPA STK17B SNF8 SUN1 ZFAND3 TRAPPC4 TRAPPC13 ST3GAL1 ZNF654 TMEM63A TARS1 SMIM30 STAG1 ZNRF1
